Paper: PMC7081274
Source: Rummagene, which extracts columns of genes from supplementary tables. Genes are given as human symbols even where the study used another organism, and not in the table's order.

Column: 41598_2020_Article_61743.nxml--IGFBP_Peptides
Caption: Previously5**1**  Synthetic peptide sequences and molecular weights. The first and last amino acid residues of the overlapping HA binding sequences in IGFBP-3, are shadedIGFBP-1IGFBP-2IGFBP-3IGFBP-4IGFBP-5IGFBP-6IGFBP-3 mutant, M3 (K228AR230A)
Genes (5): IGFBP4 IGFBP6 IGFBP1 IGFBP5 IGFBP3
